Paper: PMC4407862
Gene lists read by software from the paper's tables and supplementary files (Rummagene). Names were converted to human gene symbols, whatever the organism studied; row order is not kept.

Column: supp_db14-0732_DB140732SupplementaryData.pdf-3-Gene
Caption: Supplementary Data
Genes (9): KIDINS220, ADAMTS6, LIN28A, ADGRL3, ANKRD31, EPB41L4A, RPS6KA1, MYO3B, RGS7

Column: supp_db14-0732_DB140732SupplementaryData.pdf-4-RBM24
Caption: Supplementary Data
Genes (14): PLEKHB1, PRG2, VPS13B, PCDH15, DYNC2H1, ARHGEF10, PTPRD, COX6C, TDRP, MXI1, PDE1C, CSMD1, SLC22A16, NAV2

Column: supp_db14-0732_DB140732SupplementaryData.pdf-5-Unnamed_0
Caption: Supplementary Data
Genes (18): ANKFY1, GNA11, UBE2G1, LRFN5, GNA15, AGBL1, MNS1, ZZEF1, RPL19, ALDH1A2, PTPRS, DCC, ENTREP2, ZNF236, RGS6, GAS7, TNFRSF13B, RBFOX3

Column: supp_db14-0732_DB140732SupplementaryData.pdf-6-Gene
Caption: Supplementary Data
Genes (12): TMEM59, EIF2AK2, TSPAN5, TMEM150A, CXCR2, XRCC5, ALK, TNNI1, MFSD8, RERE, PAK2, ADGRL4

Column: supp_db14-0732_DB140732SupplementaryData.pdf-8-Unnamed_0
Caption: Supplementary Data
Genes (17): ANKS1B, PLCE1, SORL1, LRRC27, TXNDC16, UBE2R2, SUDS3, SLC15A1, MAP2K5, STAM, TAOK3, TTC12, NTN4, STARD9, HAUS2, SOX5, ZNF106

Column: supp_db14-0732_DB140732SupplementaryData.pdf-10-Gene
Caption: Supplementary Data
Genes (5): MICOS10, CADM2, LANCL1, MFSD8, TNNI1

Column: supp_db14-0732_DB140732SupplementaryData.pdf-11-Unnamed_0
Caption: Supplementary Data
Genes (10): DNAH11, OVCH2, SH3TC2, EYA4, SERGEF, KDM1B, IMPG1, PAPPA, PLCE1, LRRC27

Column: supp_db14-0732_DB140732SupplementaryData.pdf-12-Unnamed_0
Caption: Supplementary Data
Genes (9): TXNDC16, ZSCAN32, RPL19, MYO16, DNAH17, NALF1, IQSEC3, MAP2K5, INSYN1

Column: supp_db14-0732_DB140732SupplementaryData.pdf-13-Gene
Caption: Supplementary Data
Genes (8): MAN1C1, LRP1B, LPAR3, RMND5A, ADGRL4, TGFB2, ADORA3, PLD5

Column: supp_db14-0732_DB140732SupplementaryData.pdf-14-Unnamed_0
Caption: Supplementary Data
Genes (12): SETD5, MKRN2, IRS1, STK32B, GLRA3, CMTM7, TRPC1, FHIT, ACAD11, LPP, MGLL, EPHA5

Column: supp_db14-0732_DB140732SupplementaryData.pdf-15-Unnamed_0
Caption: Supplementary Data
Genes (7): SCARA5, MLIP, TAP2, CREB5, ATG5, DOCK5, GALNT10

Column: supp_db14-0732_DB140732SupplementaryData.pdf-16-Unnamed_0
Caption: Supplementary Data
Genes (7): MLLT3, NRG3, PDE3A, SUDS3, TAOK3, MAB21L1, GLDC

Column: supp_db14-0732_DB140732SupplementaryData.pdf-17-Unnamed_0
Caption: Supplementary Data
Genes (7): CACNG4, ZNF317, CEP89, FTO, RBFOX3, LRFN5, IPO5

Column: supp_db14-0732_DB140732SupplementaryData.pdf-19-Gene
Caption: Supplementary Data
Genes (7): CCDC85A, PRKCE, ITGA1, ACOT11, CDC42BPA, RERE, CTNND2

Column: supp_db14-0732_DB140732SupplementaryData.pdf-20-Unnamed_0
Caption: Supplementary Data
Genes (11): BMP5, SAMD3, CPNE5, ARFGEF3, SNX24, SNX2, YIPF3, ZDHHC14, L3MBTL3, PACRG, CDKAL1

Column: supp_db14-0732_DB140732SupplementaryData.pdf-21-FAM126A
Caption: Supplementary Data
Genes (16): TUSC3, GPSM1, DPY19L4, GALNT12, LPAR1, YIF1A, ASTN2, PEX1, SRGN, CARD9, SOX7, NDUFV1, CDK5RAP2, DNLZ, IKZF1, ABCA1

Column: supp_db14-0732_DB140732SupplementaryData.pdf-22-NDUFV1
Caption: Supplementary Data
Genes (11): AGBL1, NCAPD3, MTNR1B, TBX10, DSCAML1, SLC25A21, ATP2A2, DNAH10, RAD52, NALCN, TMPRSS4

Column: supp_db14-0732_DB140732SupplementaryData.pdf-23-HS3ST4
Caption: Supplementary Data
Genes (7): DONSON, ATP2A3, PEPD, PTPRT, WWOX, VPS53, PTPRM

Column: supp_db14-0732_DB140732SupplementaryData.pdf-24-Gene
Caption: Supplementary Data
Genes (9): ZMYM4, EPHA6, RGSL1, NRXN1, LIPH, AGAP1, MAGI1, LRP1B, SLC4A3

Column: supp_db14-0732_DB140732SupplementaryData.pdf-25-Unnamed_0
Caption: Supplementary Data
Genes (11): CARD9, ABCA1, SCIN, NKAIN2, INMT, PPARD, SNAPC4, NFIB, EXOC6, INPP5E, ADAM2

Column: supp_db14-0732_DB140732SupplementaryData.pdf-26-EXOC6
Caption: Supplementary Data
Genes (9): KCNQ1, CALCA, TMEM132D, EXOC6, TEAD4, DDX10, PACS1, MAB21L1, MTNR1B

Column: supp_db14-0732_DB140732SupplementaryData.pdf-27-SOHLH2
Caption: Supplementary Data
Genes (9): MYO1E, SYN3, PPFIA3, ME2, RAP1GAP2, RNF152, HUNK, CYYR1, SOHLH2

Column: supp_db14-0732_DB140732SupplementaryData.pdf-28-Gene
Caption: Supplementary Data
Genes (10): KRTCAP3, EIF2B4, FNDC4, SNX17, GCKR, GTF3C2, NRBP1, RGSL1, IFT172, ZNF513

Column: supp_db14-0732_DB140732SupplementaryData.pdf-29-GCKR
Caption: Supplementary Data
Genes (8): RNF130, SULT1B1, TIMCC, GCKR, RASGEF1C, CLIP2, ABCC5, PDZD2

Column: supp_db14-0732_DB140732SupplementaryData.pdf-30-PIP5K1B
Caption: Supplementary Data
Genes (8): TARS3, NT5DC3, RFC3, CDH13, CRY1, MYO5C, RYR3, RBFOX1

Column: supp_db14-0732_DB140732SupplementaryData.pdf-31-CDH13
Caption: Supplementary Data
Genes (8): CDH13, MYH14, UBASH3A, ZNF793, KIAA0513, SHANK1, PTPRM, MYBPC2

Column: supp_db14-0732_DB140732SupplementaryData.pdf-34-Unnamed_2; supp_db14-0732_DB140732SupplementaryData.pdf-37-Gene_s; supp_db14-0732_DB140732SupplementaryData.pdf-40-Gene_s; supp_db14-0732_DB140732SupplementaryData.pdf-43-Unnamed_2; supp_db14-0732_DB140732SupplementaryData.pdf-46-Unnamed_2; and 2 more
Caption: Supplementary Data
Genes (21): GCKR, LPP, PROX1, IRS1, IGF2BP2, MAEA, CDKAL1, ARL15, RBMS1, TMEM154, ST6GAL1, BCL11A, ANKRD55, UBE2E2, PPARG, TMEM163, NOTCH2, THADA, FAF1, WFS1, ADCY5

Column: supp_db14-0732_DB140732SupplementaryData.pdf-35-ZFAND3; supp_db14-0732_DB140732SupplementaryData.pdf-38-ZFAND3; supp_db14-0732_DB140732SupplementaryData.pdf-41-ZFAND3; supp_db14-0732_DB140732SupplementaryData.pdf-44-ZFAND3; supp_db14-0732_DB140732SupplementaryData.pdf-47-ZFAND3; and 2 more
Caption: Supplementary Data
Genes (23): ZMIZ1, VPS26A, TLE1, PTPRD, ANK1, CCND2, KCNJ11, GLIS3, KCNQ1, OASL, JAZF1, SDHAF4, ARAP1, DGKB, KCNK16, MPHOSPH9, GRK5, DUSP8, SLC30A8, KLHL42, GCK, TP53INP1, TCF7L2

Column: supp_db14-0732_DB140732SupplementaryData.pdf-36-RPSAP52; supp_db14-0732_DB140732SupplementaryData.pdf-39-RPSAP52; supp_db14-0732_DB140732SupplementaryData.pdf-42-RPSAP52; supp_db14-0732_DB140732SupplementaryData.pdf-45-RPSAP52; supp_db14-0732_DB140732SupplementaryData.pdf-48-RPSAP52; and 2 more
Caption: Supplementary Data
Genes (16): FTO, PEPD, LAMA1, HNF1B, HNF4A, SRR, SGCG, MC4R, CILP2, BCAR1, SLC16A11, HMGA2, RASGRP1, CCNQ, HMG20A, PRC1

Column: supp_db14-0732_DB140732SupplementaryData.pdf-55-Unnamed_3
Caption: Supplementary Data
Genes (8): LIN28A, KIDINS220, RPS6KA1, FCER1A, ADD2, RGS7, MYO3B, VEPH1

Column: supp_db14-0732_DB140732SupplementaryData.pdf-56-Unnamed_0
Caption: Supplementary Data
Genes (12): ANKRD31, PDE1C, SLC22A16, RBM24, VPS13B, COX6C, PTPRD, ARHGEF10, PCDH15, MUC17, ADGRL3, CSMD1

Column: supp_db14-0732_DB140732SupplementaryData.pdf-57-PCDH15
Caption: Supplementary Data
Genes (14): ZZEF1, NAV3, ALDH1A2, NAV2, HS6ST3, AGBL1, ENTREP2, JPH3, LRFN5, DYNC2H1, MXI1, RAB27A, ITGA11, RGS6

Column: supp_db14-0732_DB140732SupplementaryData.pdf-58-ANKFY1
Caption: Supplementary Data
Genes (13): GNA11, DCC, UBE2G1, GAS7, TNFRSF13B, DPP10, TSPAN5, XRCC5, PTPRS, ALK, ZNF236, ADGRL4, RBFOX3

Column: supp_db14-0732_DB140732SupplementaryData.pdf-59-Unnamed_0
Caption: Supplementary Data
Genes (16): STARD9, TAOK3, AUTS2, SORL1, INMT, HAUS2, ARPC1A, STAM, SUDS3, SLC15A1, TXNDC16, MLLT3, ZNF106, ANKS1B, UBE2R2, TTC12

Column: supp_db14-0732_DB140732SupplementaryData.pdf-60-Unnamed_0
Caption: Supplementary Data
Genes (7): LANCL1, MAP2K5, CLTCL1, MFSD8, CADM2, ACBD4, KRT28

Column: supp_db14-0732_DB140732SupplementaryData.pdf-61-Unnamed_0
Caption: Supplementary Data
Genes (10): KDM1B, DNAH11, IQSEC3, IMPG1, PAPPA, SERGEF, SH3TC2, OVCH2, LRRC27, PLCE1

Column: supp_db14-0732_DB140732SupplementaryData.pdf-62-Unnamed_0
Caption: Supplementary Data
Genes (12): INSYN1, LPAR3, ZSCAN32, PLD5, MAN1C1, RPL19, MAP2K5, TGFB2, DNAH17, NALF1, MYO16, TXNDC16

Column: supp_db14-0732_DB140732SupplementaryData.pdf-63-RMND5A
Caption: Supplementary Data
Genes (11): LRP1B, ANKRD44, STK32B, LPP, FHIT, TRPC1, CMTM7, IRS1, MKRN2, SETD5, ACAD11

Column: supp_db14-0732_DB140732SupplementaryData.pdf-64-Unnamed_0
Caption: Supplementary Data
Genes (7): MLIP, EPHA5, DOCK5, TAP2, ATG5, GLRA3, GALNT10

Column: supp_db14-0732_DB140732SupplementaryData.pdf-66-IPO5
Caption: Supplementary Data
Genes (7): CACNG4, CEP89, RERE, ZMYND8, ZNF317, LRFN5, RBFOX3

Column: supp_db14-0732_DB140732SupplementaryData.pdf-67-ACOT11
Caption: Supplementary Data
Genes (5): SNX24, PRKCE, CDKAL1, CTNND2, ITGA1

Column: supp_db14-0732_DB140732SupplementaryData.pdf-68-CDKAL1
Caption: Supplementary Data
Genes (17): GALNT12, SOX7, HYCC1, DPY19L4, SAMD3, ZDHHC14, YIPF3, L3MBTL3, ASTN2, YIF1A, NDUFV1, BMP5, DNLZ, LPAR1, PACRG, PEX1, ABCA1

Column: supp_db14-0732_DB140732SupplementaryData.pdf-69-Unnamed_0
Caption: Supplementary Data
Genes (12): ATP2A2, DNAH10, NALCN, ATP2A3, SLC25A21, DSCAML1, RAD52, VPS53, WWOX, MTNR1B, TMPRSS4, NCAPD3

Column: supp_db14-0732_DB140732SupplementaryData.pdf-70-PTPRM
Caption: Supplementary Data
Genes (12): PTPRT, MAGI1, EPHA6, LIPH, DONSON, RGSL1, LRP1B, PTPRM, ZMYM4, SLC4A3, NRXN1, AGAP1

Column: supp_db14-0732_DB140732SupplementaryData.pdf-71-Unnamed_0
Caption: Supplementary Data
Genes (11): ABCA1, NFIB, CARD9, SNAPC4, KCNQ1, SCIN, EXOC6, NKAIN2, INMT, ADAM2, INPP5E

Column: supp_db14-0732_DB140732SupplementaryData.pdf-72-KCNQ1
Caption: Supplementary Data
Genes (15): SOHLH2, CYYR1, CALCA, TMEM132D, ME2, SYN3, HUNK, RAP1GAP2, MYO1E, DDX10, PPFIA3, PACS1, MAB21L1, RNF152, TEAD4

Column: supp_db14-0732_DB140732SupplementaryData.pdf-73-Unnamed_0
Caption: Supplementary Data
Genes (12): IFT172, KRTCAP3, PDZD2, ABCC5, ZNF513, GCKR, TIMCC, FNDC4, EIF2B4, RGSL1, GTF3C2, SULT1B1

Column: supp_db14-0732_DB140732SupplementaryData.pdf-74-Unnamed_0
Caption: Supplementary Data
Genes (9): RYR3, PIP5K1B, RBFOX1, CRY1, CLIP2, NT5DC3, RNF130, RASGEF1C, RFC3

Column: supp_db14-0732_DB140732SupplementaryData.pdf-75-CDH13
Caption: Supplementary Data
Genes (8): CDH13, APP, UBASH3A, ZNF793, SHANK1, PTPRM, MYH14, MYBPC2

Column: supp_db14-0732_DB140732SupplementaryData.pdf-77-Unnamed_2
Caption: Supplementary Data
Genes (12): PRKCE, CDKAL1, TENM3, GCKR, ZNF793, DNLZ, DOCK5, MTNR1B, SNAPC4, DMRTA1, DPP10, P2RY2
